Paper: PMC5333405
Gene lists read by software from the paper's tables and supplementary files (Rummagene). Names were converted to human gene symbols, whatever the organism studied; row order is not kept.

Column: 12864_2017_3540_MOESM6_ESM.txt--HGNC_hit_name
Genes (89): CFAP74, HORMAD1, NSMCE1, HEBP2, CEP95, SQSTM1, ADPRH, PIR, CEP41, SLC5A3, RNF213, WDR49, MVP, MND1, TDRD12, RNF168, CEP43, BTBD16, FAM221A, AFMID, TPMT, LOXHD1, MAEL, DRC9, TMT1A, PSMG2, FADS1, TEP1, SPMIP7, TMEM231, GM2A, GPR137B, IQCH, CNBD1, LRRC45, GDPD1, RMI1, CCDC61, MCM8, LRRC43, POLB, EIF4E3, SGPP1, CEP135, NMRAL1, CFAP99, SETMAR, SPATA4, XRCC5, DCDC1, DCTN2, MEIOB, CBR1, TTC16, HYDIN, TSNAXIP1, NPHP1, AXDND1, SPAG8, SPDYA, PARN, NUP58, KRIT1, CLN5, OXT, CFAP221, PCYOX1L, NBAS, NSMCE3, CEP120, DNAI7, P2RX4, CHFR, SLC47A1, MEST, ARMC3, SPATA17, POC5, MAT2B, XRRA1, KRABD2, STPG2, CFAP69, OGFOD3, P2RX2, ANKMY1, AS3MT, CMIP, PSMC3IP

Column: 12864_2017_3540_MOESM4_ESM.xlsx-1_Protein_Metabolism-Gene
Genes (43): GOT1, CANT1, OXCT1, ASS1, PRIM1, POLR3B, MAT2B, MCEE, ALDH2, POLR2A, ALDH6A1, ACADM, ACSS3, ACAT1, CTH, GOT2, PCCB, AHCY, MLYCD, GCDH, ABAT, POLR3GL, METTL2B, GLUD1, DDC, NME1, MAT2A, LCMT2, POLR1D, HADHA, ASL, BUD23, POLR2C, METTL6, PCCA, MAT1A, TAT, HADH, ECHS1, ALDH4A1, POLR3K, HIBCH, ALDH3A2

Column: 12864_2017_3540_MOESM4_ESM.xlsx-2_Carbo_Lipid_Metabobolism-Gene
Genes (36): PCK1, PGM1, MDH1, HADH, GPX4, RPTOR, AKR1B1, ECHS1, PRKAA2, PKM, MDH2, PC, PLA2G3, ACSS1, DLAT, PLA2G2E, GPI, ALDOC, ALDH3A2, HK2, RPS6, EIF4E, FBP1, ACAT1, TPI1, PLPP3, ALDOA, GYS1, PDHA1, PDHB, PYGB, GGT5, CHPT1, ALDH2, DLD, HADHA
